Paper: PMC3978620
Source: Rummagene, which extracts columns of genes from supplementary tables. Genes are given as human symbols even where the study used another organism, and not in the table's order.

Column: ar4278-S3.XLSX-atherosclerosis-Â_2000-2012_Ingenuity_Systems_Inc_All_rights_reserved
Caption: and the associated molecules of the top canonical pathways identified are in Additional file **3**  Additional file 3Table S3 presenting IPA canonical pathways. Significant IPA canonical pathways and the associated molecules relating to these pathways  Click here for file
Genes (12): APOA1 APOE COL10A1 COL11A2 COL1A2 COL2A1 COL3A1 CXCL8 ICAM1 IL1B MMP13 TGFB1

Column: ar4278-S3.XLSX-chondrocytes_in_RA-Â_2000-2012_Ingenuity_Systems_Inc_All_rights_reserved
Genes (14): ADAMTS4 ALPL DKK1 IL11 IL1B MMP13 NFATC2 NFATC4 RUNX2 SFRP1 TGFB1 TNFSF11 WIF1 WNT11

Column: ar4278-S3.XLSX-prothrombin_activation-Â_2000-2012_Ingenuity_Systems_Inc_All_rights_reserved
Genes (5): COL10A1 COL11A2 COL1A2 COL2A1 COL3A1

Column: ar4278-S3.XLSX-hepatic_fibrosis-Â_2000-2012_Ingenuity_Systems_Inc_All_rights_reserved
Genes (10): COL1A2 COL3A1 CXCL8 FGFR2 FLT1 ICAM1 IL1B MMP13 MYH11 TGFB1

Column: ar4278-S3.XLSX-role_macrophages_in_RA-Â_2000-2012_Ingenuity_Systems_Inc_All_rights_reserved
Genes (14): ADAMTS4 CXCL8 DKK1 ICAM1 IL1B MMP13 NFATC2 NFATC4 NOS2 SFRP1 TGFB1 TNFSF11 WIF1 WNT11

Column: ar4278.nxml--Gene; ar4278.nxml--Gene_name
Caption: years old, n = 4 and old (>15 years old, n = 4) (Table **7**)  Real-time PCR analysis of 14 selected genes using a different set of donors reveals similar correlation with RNA-Seq resultsDKK1COL10RUNX2SRPXACSL5IL7RCOL2A1COL1A1MMP1MMP13ADAMTS-4IL1βTNFαTBFβ
Genes (9): ACSL5 COL1A1 COL2A1 DKK1 IL7R MMP1 MMP13 RUNX2 SRPX

Column: ar4278.nxml--Gene_symbol
Genes (45): ADAMTS12 ADAMTS2 ADAMTS4 ASPN BGN CHAD CHSY3 CILP2 COL10A1 COL11A1 COL12A1 COL13A1 COL14A1 COL15A1 COL16A1 COL1A1 COL1A2 COL25A1 COL2A1 COL3A1 COL4A1 COL4A5 COL5A1 COL5A2 COL8A1 COL9A1 COL9A2 CSPG4 CXCL8 FBLN1 FBLN7 FGF12 FGF9 HAS3 IL11 IL1B MATN2 MATN4 MMP1 MMP13 PCOLCE PLAT SERPINE1 THBS3 TNFAIP3
